Paper: PMC5259564
Source: Rummagene, which extracts columns of genes from supplementary tables. Genes are given as human symbols even where the study used another organism, and not in the table's order.

Column: CJP2-3-3-s004.docx-0-Biomarker_candidate
Caption: Supplementary tables S1 to S5 Table S1. Candidate diagnostic markers examined in analyses of chronic GVHD cases vs. controls. Summary of all considered RNA and protein candidate biomarkers for analyses Table S2. Clinical variables examined in analyses of chronic GVHD cases vs. controls. Summary of clinical variables collected for all cases and controls Table S3. Summary of protein marker levels by ELISA for chronic GVHD cases vs. controls. Data presented includes protein marker identification, average expression level, log fold change, and p value for comparison Table S4. Summary of RNA marker levels by PCR for chronic GVHD cases vs. controls. Data presented includes RNA marker identification, average expression levels, log fold change and p value for comparison Table S5. Comparison of overlapping and unique samples examining CXCL9. Patient, disease, transplantation, and GVHD characteristics are compared for unique cases vs. those with overlap for CXCL9 testing (only)  Click here for additional data file
Genes (41): IL17A FKBP1A IL6 TNFSF10 SRGAP1 CXCR6 IL6R IFNG BCAT1 SCGB1A1 PI3 VSIG4 ADAMTS2 PLCXD2 TGFBR3 CPM PLEKHF1 CEP78 LAG3 HP AREG TNFSF12 CXCL10 EOMES TBX21 IRS2 IL2 IL10 IL15 ADAMTS3 TOX TNFSF13B CD28 IL12A DAB2IP ARRB1 ACKR3 LTB CXCL9 IL4 CXCR3

Column: CJP2-3-3-s004.docx-3-Unnamed_0
Genes (37): ARRB1 VSIG4 ITGAX TNFSF12 CXCL9 IRS2 TGFBR3 CPM IL12A LAG3 CEP78 TNFSF10 BCAT1 TOX PLEKHF1 CEACAM8 ACKR3 ADAMTS2 CD19 ACTB CXCR6 EOMES SRGAP1 LTB DAB2IP CD28 LCN2 IFNG CXCL10 FKBP1A NCAM1 AREG CXCR3 PLCXD2 TBX21 GAPDH CD14
